Paper: PMC2748894
Source: Rummagene, which extracts columns of genes from supplementary tables. Genes are given as human symbols even where the study used another organism, and not in the table's order.

Column: ddp330.nxml--Common
Caption: The 1**4**  The 24 immortalization probe set Ids and ACOO expression differences in P-values for SekWon et al.'s primary LBC data set (Affymetrix.GeneChip.HG-U133_Plus_2), Yelensky et al.'s (Affymetrix.GeneChip.HG-U133A) and Stranger et al.'s (Illumina WGA-6) immortalized LBC data setsIllumina V-6 (CEU/YRI)Gene/probe IDARCN1ATP5BBAT1CDC5LDNAJA1EXO1FEN1JMJD1BNOL7NUP54NUP62PFN1PLRG1POLR1AaPOLR2BPRCCPSME3PUM1PWP1SFRS2VCPWRNZNF410ZNF512B
Genes (54): PRKAR1A, UBE3A, YBX1, NUP85, METAP2, WRN, PSMB7, SMARCC1, LARP7, HNRNPA1, KAT6A, HNRNPA0, BUD31, HNRNPC, UBXN4, NONO, RPL6, POLR2B, NACA, PRCC, ATP5F1B, GNAS, ATP5F1C, RTF1, NUP54, RBM5, CSNK1A1, KDM3B, SMARCE1, CSTF2T, BTF3, OCA2, SNW1, QRICH1, NOL7, TPR, AQR, ARPP19, ARCN1, POP4, MPHOSPH10, LRRC42, ZNF410, MAP3K7, PWP1, FAM32A, ARGLU1, EEF1A1, ZC3H11A, PFN1, CDC5L, PABPC1, PUM1, PTP4A1

Column: ddp330.nxml--Unnamed_3
Genes (21): CDC5L, ZNF410, AQR, NUP54, ARPP19, MPHOSPH10, UBE3A, CSNK1A1, LARP7, METAP2, MAP3K7, LRRC42, WRN, ARGLU1, PUM1, POLR2B, RTF1, PTP4A1, PWP1, ARCN1, QRICH1

Column: ddp330.nxml--Gene_symbol
Genes (23): SRSF2, POLR1A, VCP, ATP5F1B, NOL7, NUP62, ZNF512B, PWP1, KDM3B, PFN1, POLR2B, PSME3, PLRG1, NUP54, EXO1, PUM1, ZNF410, WRN, PRCC, FEN1, ARCN1, DNAJA1, CDC5L
